Source: Rummagene, which extracts columns of genes from supplementary tables. Genes are given as human symbols even where the study used another organism, and not in the table's order.

Genes (18): SLC15A2 SLC16A13 SLC1A1 SLC22A2 SLC25A12 SLC25A37 SLC25A5 SLC26A11 SLC29A1 SLC2A1 SLC35A1 SLC35A3 SLC35C1 SLC37A4 SLC38A1 SLC4A11 SLC5A6 SLC6A12
Column: pharmaceutics-04-00314.nxml--Gene_symbol
Caption: whose expression differed significantly (1.5-fold cutoff) under the various growth conditions are summarized in **Table 4**  SLC transporters that exhibited statistically significant change in expression under various culture conditionsSLC1A1SLC2A1SLC4A11SLC5A6SLC6A12SLC15A2SLC16A13SLC22A2SLC25A5SLC25A12SLC25A37SLC26A11SLC29A1SLC35A1SLC35A3SLC35C1SLC37A4SLC38A1

Paper: PMC3834914
